Source: Rummagene, which extracts columns of genes from supplementary tables. Genes are given as human symbols even where the study used another organism, and not in the table's order.

Genes (156): ABCB5, ACSS3, ACTC1, ACVRL1, ADGRG7, ADSS2, AGPAT2, AKT3, ALDH1A1, ANK3, ANKS1B, ANXA1, APAF1, APOBEC1, ARHGAP5, ATP2B2, BCHE, BHLHE40, BMAL1, CCDC6, CCNH, CCNK, CDK1, CELF4, CFTR, CHEK2, CHL1, CHRNB2, COP1, CPT2, CSF1, CSMD1, CTSH, CYP7B1, DCT, DCTD, DOCK10, DUSP3, EFNA5, EGLN3, EIF2AK4, EIF4E, ELF2, EPHA3, EPM2A, ERBB4, F11, FAP, FBXL17, FBXW7, FER, FOS, FOXG1, FSHB, FSIP1, GABRA4, GABRB1, GAST, GCG, GHRH, GLCCI1, GPC5, GPD2, GPR27, GRB14, GRIA1, GRID2, GRIK1, GRM1, GSKIP, GZMM, HCN1, HDAC9, HMGB2, HNRNPA2B1, HTR1F, HTR2C, ICA1, IL18RAP, IL6R, ITGA1, ITGA2, ITGB8, ITPR1, KCNA4, KCNC1, KCNH7, KCNJ3, KCNV2, KLF9, KLKB1, KRT17, MADCAM1, MAP3K8, MAPK3, MC2R, MET, METAP1, MITF, MPPED2, NAT1, NAT2, NDUFAF4, NFATC1, NOS1AP, NPAS3, NPBWR1, NR2F2, NR3C1, NR4A2, NR5A2, NRG1, NRP2, NUBPL, OTC, PABPC1, PAPOLA, PARD3B, PDE1A, PDZRN3, PRKD1, PROS1, PSMD7, PTH, PTK7, RASA1, RCE1, RGMA, RPS23, SEM1, SEMA6A, SLC1A7, SLC25A3, SLC38A4, SLC6A1, SLC7A11, SLC9A9, SOS1, SOST, SPTSSB, SRC, SSTR4, TAC1, TBXT, TEAD1, THBD, TLR3, TPH1, TRPM6, TSPAN5, TUBB2A, TUBB2B, TWIST1, ZFHX3, ZIC4, ZNF423
Column: 41467_2025_65346_MOESM6_ESM.xlsx-Sheet1-gene

Genes (1480): AARS1, AARS2, AASS, ABAT, ABCA2, ABCB7, ABCC8, ABCC9, ABCD1, ABHD16A, ACAD9, ACADM, ACADS, ACADSB, ACAT1, ACO2, ACOX1, ACP5, ACSF3, ACSL4, ACTB, ACTG1, ACTL6B, ACVR1, ACY1, ADAM22, ADAR, ADARB1, ADAT3, ADD3, ADGRG1, ADGRV1, ADK, ADNP, ADPRS, ADRA2B, ADSL, AFF2, AFF3, AFG2A, AFG2B, AFG3L2, AGA, AGK, AGTR2, AHCY, AHDC1, AHI1, AIFM1, AIMP1, AIMP2, AKT1, AKT2, AKT3, ALAD, ALDH18A1, ALDH3A2, ALDH4A1, ALDH5A1, ALDH7A1, ALDOA, ALDOB, ALG1, ALG11, ALG12, ALG13, ALG14, ALG2, ALG3, ALG6, ALG8, ALG9, ALKBH8, ALMS1, ALPL, ALX4, AMACR, AMER1, AMPD2, AMT, ANK2, ANK3, ANKH, ANKLE2, ANKRD11, ANKRD17, ANO10, ANO3, ANTXR1, AP1G1, AP1S2, AP2M1, AP2S1, AP3B2, AP3D1, AP4B1, AP4E1, AP4M1, AP4S1, APC2, APTX, AQP2, ARFGEF2, ARG1, ARHGAP31, ARHGEF15, ARHGEF6, ARHGEF9, ARID1A, ARID1B, ARID2, ARL13B, ARMC9, ARNT2, ARSA, ARV1, ARX, ASAH1, ASCL1, ASH1L, ASL, ASNS, ASPA, ASPM, ASPNAT, ASS1, ASTN2, ASXL1, ASXL2, ASXL3, ATAD1, ATIC, ATN1, ATP13A2, ATP1A1, ATP1A2, ATP1A3, ATP2A2, ATP2B3, ATP5F1A, ATP5F1E, ATP6AP1, ATP6AP2, ATP6V0A2, ATP6V1A, ATP6V1B2, ATP7A, ATP8A2, ATPAF2, ATR, ATRX, AUH, AUTS2, AVPR2, B3GALNT2, B4GALNT1, B4GALT1, B4GAT1, B9D1, BAZ2B, BCAP31, BCAS3, BCKDHA, BCKDHB, BCKDK, BCL11A, BCL11B, BCOR, BCORL1, BCS1L, BDNF, BMP4, BOLA3, BPNT2, BPTF, BRAF, BRAT1, BRPF1, BRSK2, BRWD3, BSCL2, BSN, BTD, BUB1B, C12orf57, C2CD3, C2orf69, CA8, CACNA1A, CACNA1B, CACNA1C, CACNA1D, CACNA1E, CACNA1G, CACNA1H, CACNA1I, CACNA2D1, CACNA2D2, CACNB4, CAD, CAMK2A, CAMK2B, CAMTA1, CAPN10, CARS2, CASK, CASR, CAV1, CBL, CBS, CC2D1A, CC2D2A, CCBE1, CCDC88A, CCDC88C, CCM2, CCND2, CD96, CDC42, CDH11, CDH15, CDH2, CDK10, CDK13, CDK19, CDK5, CDK5RAP2, CDK6, CDK8, CDKL5, CDKN1C, CDON, CELF4, CENPE, CEP104, CEP120, CEP135, CEP152, CEP164, CEP290, CEP41, CEP57, CEP63, CEP85L, CERS1, CERT1, CHAMP1, CHAT, CHD1, CHD1L, CHD2, CHD4, CHD7, CHD8, CHKB, CHL1, CHRNA2, CHRNA4, CHRNA7, CHRNB2, CIC, CILK1, CIT, CKAP2L, CLCF1, CLCN2, CLCN3, CLCN4, CLDN16, CLIP1, CLN3, CLN5, CLN6, CLN8, CLP1, CLPB, CLPP, CLTC, CNKSR2, CNNM2, CNOT1, CNOT3, CNPY3, CNTN2, CNTN4, CNTNAP1, CNTNAP2, COA3, COA5, COA7, COA8, COASY, COG1, COG4, COG5, COG6, COG7, COG8, COL18A1, COL4A1, COL4A2, COLGALT1, COMT, COQ2, COQ4, COQ5, COQ6, COQ8A, COQ9, COX10, COX14, COX15, COX20, COX6B1, COX7B, COXFA4, CPA6, CPAP, CPLANE1, CPLX1, CPS1, CPT1A, CPT2, CRADD, CRB2, CRBN, CREBBP, CRH, CRIPT, CRIPTO, CRLF1, CRPPA, CSDE1, CSF1R, CSMD1, CSNK2A1, CSNK2B, CSPP1, CSTB, CTC1, CTCF, CTNNA2, CTNNB1, CTNND2, CTSA, CTSD, CTSF, CTU2, CUL3, CUL4B, CUX1, CUX2, CYB5R3, CYC1, CYFIP2, CYP27A1, CYP27B1, D2HGDH, DAG1, DARS2, DBH, DBT, DCC, DCHS1, DCX, DDC, DDOST, DDX3X, DEAF1, DEGS1, DENND5A, DEPDC5, DGUOK, DHCR24, DHCR7, DHDDS, DHFR, DHPS, DHTKD1, DHX30, DIAPH1, DIP2B, DIP2C, DIS3L2, DISP1, DLAT, DLD, DLG1, DLG2, DLG3, DLG4, DLGAP2, DLL1, DLL4, DMBX1, DMD, DMXL2, DNA2, DNAJC12, DNAJC19, DNAJC5, DNAJC6, DNM1, DNM1L, DNMT3A, DOCK6, DOCK7, DOLK, DPAGT1, DPH1, DPM1, DPM2, DPYD, DPYS, DSCAM, DYNC1H1, DYRK1A, EARS2, EBF3, EBP, ECHS1, ECM1, EDC3, EEF1A2, EFHC1, EFTUD2, EGF, EHHADH, EHMT1, EIF2AK2, EIF2AK3, EIF2B1, EIF2B2, EIF2B3, EIF2B4, EIF2B5, EIF2S3, EIF3F, ELAC2, ELMO2, ELOVL4, ELP4, EMC1, EMG1, EML1, EMX2, ENPP1, EOGT, EP300, EPB41L1, EPG5, EPM2A, ERCC1, ERCC2, ERCC3, ERCC4, ERCC5, ERCC6, ERCC8, ERF, ERLIN2, ERMARD, ESCO2, ETFA, ETFB, ETFDH, ETHE1, EXOC6B, EXOC7, EXOSC3, EXOSC8, EXT2, EXTL3, EZH2, FA2H, FAM111A, FAM50A, FAR1, FARS2, FARSB, FASN, FASTKD2, FAT4, FBP1, FBXL4, FBXO11, FBXO28, FBXO31, FDFT1, FDX2, FDXR, FGD1, FGF12, FGF13, FGF23, FGF8, FGFR1, FGFR2, FGFR3, FH, FIG4, FKRP, FKTN, FLNA, FLRT3, FLVCR1, FLVCR2, FMN2, FMR1, FOLR1, FOXG1, FOXH1, FOXP1, FOXRED1, FRMPD4, FRRS1L, FTL, FTO, FTSJ1, FUCA1, FUT8, FXYD2, G6PC1, GABBR2, GABRA1, GABRA2, GABRA3, GABRA5, GABRA6, GABRB1, GABRB2, GABRB3, GABRD, GABRG2, GABRG3, GAD1, GALC, GALNT2, GAMT, GAS1, GATA3, GATA6, GATAD2B, GATM, GBA1, GCDH, GCH1, GCSH, GDI1, GFAP, GFER, GFM1, GFM2, GJA1, GJC2, GK, GLB1, GLDC, GLI2, GLI3, GLRA1, GLRA2, GLRB, GLS, GLUD1, GLUL, GLYCTK, GM2A, GMPPA, GMPPB, GNAI1, GNAO1, GNAQ, GNAS, GNB1, GNB5, GNE, GNPTAB, GNPTG, GNRH1, GNS, GOLGA2, GOSR2, GPAA1, GPC3, GPC4, GPHN, GPSM2, GPT2, GRIA2, GRIA3, GRIA4, GRIK2, GRIN1, GRIN2A, GRIN2B, GRIN2D, GRIP1, GRM1, GRM7, GRN, GSS, GTF2H5, GTF2IRD1, GTPBP2, GTPBP3, GUF1, GUSB, H3-3A, H3-3B, HACE1, HADH, HARS2, HAX1, HCCS, HCFC1, HCN1, HCN2, HCN4, HDAC4, HDAC8, HECW2, HEPACAM, HERC1, HERC2, HESX1, HEXA, HEXB, HGSNAT, HIBCH, HIVEP2, HLCS, HMGCL, HMGCS2, HNRNPH2, HNRNPK, HNRNPR, HNRNPU, HOXA1, HPD, HPDL, HPRT1, HRAS, HSD17B10, HSD17B4, HSPD1, HTRA1, HTRA2, HUWE1, HYCC1, IBA57, IDH2, IDS, IDUA, IER3IP1, IFIH1, IFT140, IFT54, IKBKG, IL12B, IL1RAPL1, ILF2, INO80, INPP5E, INPP5K, INS, INSR, INTS6, IQSEC2, IRF2BPL, ITPA, ITPR1, IVD, JAM3, JMJD1C, KANK1, KANSL1, KARS1, KAT2B, KAT5, KAT6A, KAT6B, KAT8, KATNB1, KCNA1, KCNA2, KCNB1, KCNC1, KCNC3, KCND2, KCND3, KCNH1, KCNJ1, KCNJ10, KCNJ11, KCNJ2, KCNJ6, KCNMA1, KCNQ2, KCNQ3, KCNQ5, KCNT1, KCNT2, KCTD3, KCTD7, KDM2B, KDM3B, KDM4B, KDM5B, KDM5C, KDM6A, KDM6B, KIAA0586, KIF11, KIF1A, KIF2A, KIF4A, KIF5C, KIF7, KIFBP, KIRREL3, KISS1, KLHL15, KLHL7, KMT2C, KMT2D, KMT2E, KMT5B, KPNA7, KPTN, KRAS, KRIT1, L1CAM, L2HGDH, LAMA2, LAMB1, LAMC3, LARGE1, LARS1, LARS2, LAS1L, LBR, LEO1, LGI1, LGI4, LIAS, LIG4, LINGO1, LIPT1, LMAN2L, LMBRD1, LMNB1, LNPK, LONP1, LRP2, LRPPRC, LSS, LYRM7, LYST, LZTFL1, MACF1, MADD, MAF, MAGEL2, MAGI2, MAN1B1, MANBA, MAOA, MAP1B, MAP2K1, MAP2K2, MAP3K3, MAPK10, MAPK8IP3, MAPRE2, MARS2, MAST1, MAT1A, MATN4, MBD5, MBOAT7, MBTPS2, MCCC1, MCCC2, MCOLN1, MCPH1, MDH2, MECP2, MED12, MED12L, MED13, MED13L, MED17, MED23, MED25, MED27, MEF2C, MEGF10, MEIS2, METTL23, MFF, MFSD2A, MFSD8, MGAT2, MGME1, MGP, MID1, MID2, MIPEP, MKS1, MLC1, MLYCD, MMAA, MMAB, MMACHC, MMADHC, MMUT, MN1, MOCS1, MOCS2, MOGS, MORC2, MPC1, MPDU1, MPDZ, MPLKIP, MPV17, MRAP, MRPS22, MSL3, MSX2, MTFMT, MTHFR, MTO1, MTOR, MTPAP, MTR, MTRR, MVK, MYH3, MYO5A, MYT1L, NAA10, NAA15, NACC1, NADK2, NAGA, NAGLU, NAGS, NALCN, NANS, NAPB, NARS1, NARS2, NAXD, NAXE, NBEA, NCDN, NCKAP1, NCOR1, NDE1, NDN, NDP, NDST1, NDUFA1, NDUFA10, NDUFA11, NDUFA12, NDUFA2, NDUFA9, NDUFAF1, NDUFAF2, NDUFAF3, NDUFAF4, NDUFAF5, NDUFAF6, NDUFAF8, NDUFB11, NDUFB3, NDUFB8, NDUFB9, NDUFS1, NDUFS2, NDUFS3, NDUFS4, NDUFS6, NDUFS7, NDUFS8, NDUFV1, NDUFV2, NECAP1, NEDD4L, NEU1, NEUROD2, NEXMIF, NF1, NFIA, NFIB, NFIX, NFU1, NGLY1, NHLRC1, NIN, NIPA1, NIPBL, NKX6-2, NLGN1, NLGN3, NLGN4X, NLRP3, NNT, NONO, NOTCH3, NOVA2, NPC1, NPC2, NPHP1, NPHP3, NPRL2, NPRL3, NR2F1, NR4A2, NRAS, NRROS, NRXN1, NRXN3, NSD1, NSDHL, NSUN2, NTNG1, NTNG2, NTRK2, NUBPL, NUP107, NUP188, NUS1, OCLN, OCRL, OFD1, OGDHL, OGT, OPA3, OPHN1, OSGEP, OTC, OTUD6B, OTX2, OXR1, P4HTM, PACS1, PACS2, PAFAH1B1, PAH, PAK1, PAK3, PANK2, PARS2, PAX6, PBX1, PC, PCCA, PCCB, PCDH12, PCDH19, PCK1, PCLO, PCNT, PCYT2, PDE4D, PDE6D, PDGFRB, PDHA1, PDHX, PDP1, PDSS1, PDSS2, PET100, PEX1, PEX10, PEX11B, PEX12, PEX13, PEX14, PEX16, PEX19, PEX2, PEX26, PEX3, PEX5, PEX6, PEX7, PGAP1, PGAP2, PGAP3, PGK1, PGM2L1, PHACTR1, PHC1, PHF21A, PHF3, PHF6, PHGDH, PI4KA, PIDD1, PIEZO2, PIGA, PIGB, PIGC, PIGG, PIGH, PIGK, PIGL, PIGM, PIGN, PIGO, PIGP, PIGQ, PIGS, PIGT, PIGU, PIGV, PIGW, PIGY, PIK3AP1, PIK3CA, PIK3R2, PLA2G6, PLAA, PLCB1, PLEKHG2, PLK4, PLP1, PLPBP, PMM2, PMPCA, PMPCB, PNKP, PNPLA8, PNPO, PNPT1, POGZ, POLA1, POLG, POLG2, POLR2A, POLR3A, POLR3B, POMGNT1, POMGNT2, POMK, POMT1, POMT2, POU1F1, POU3F3, PPA2, PPARG, PPM1D, PPM1K, PPP1R15B, PPP2CA, PPP2R1A, PPP2R5D, PPP3CA, PPT1, PQBP1, PREPL, PRF1, PRICKLE1, PRICKLE2, PRIMA1, PRKAR1A, PRMT7, PROP1, PRPS1, PRRT2, PRSS12, PRUNE1, PSAP, PSAT1, PSMD12, PSPH, PTCH1, PTCHD1, PTEN, PTPN11, PTPN23, PTPN4, PTRH2, PTS, PUF60, PUM1, PURA, PUS1, PUS3, PYCR2, QARS1, QDPR, QRICH1, RAB11A, RAB11B, RAB18, RAB27A, RAB39B, RAB3GAP1, RAB3GAP2, RAC1, RAD21, RAF1, RAI1, RALA, RALGAPA1, RALGAPB, RANBP2, RARS2, RBBP8, RBFOX1, RBFOX3, RBM10, RBM8A, RBPJ, RECQL4, REEP1, RELN, RERE, RFT1, RHOBTB2, RIT1, RMND1, RNASEH2A, RNASEH2B, RNASEH2C, RNASET2, RNF113A, RNF125, RNF13, RNF168, ROGDI, RORA, RORB, RPGRIP1L, RPIA, RPL10, RPS6KA3, RRM2B, RSRC1, RTN4IP1, RTTN, RXYLT1, RYR2, SACS, SAMHD1, SASS6, SATB1, SATB2, SC5D, SCAF4, SCARB2, SCN10A, SCN1A, SCN1B, SCN2A, SCN3A, SCN8A, SCO1, SCO2, SCYL2, SDCCAG8, SDHA, SDHAF1, SEC24D, SEMA6B, SEPSECS, SERAC1, SERPINI1, SET, SETBP1, SETD1A, SETD1B, SETD2, SETD5, SFXN4, SGCE, SGSH, SH2B1, SHANK1, SHANK3, SHH, SHROOM4, SIN3A, SIX3, SKI, SLC12A1, SLC12A3, SLC12A5, SLC12A6, SLC13A5, SLC16A1, SLC16A2, SLC17A5, SLC18A2, SLC19A2, SLC19A3, SLC1A1, SLC1A2, SLC1A3, SLC1A4, SLC25A1, SLC25A12, SLC25A15, SLC25A19, SLC25A20, SLC25A22, SLC25A3, SLC25A4, SLC25A42, SLC2A1, SLC33A1, SLC35A1, SLC35A2, SLC35A3, SLC35C1, SLC39A8, SLC45A1, SLC46A1, SLC5A7, SLC6A1, SLC6A17, SLC6A19, SLC6A5, SLC6A8, SLC7A5, SLC9A1, SLC9A6, SLC9A7, SLC9A9, SMAD2, SMAD4, SMARCA2, SMARCA4, SMARCB1, SMARCC2, SMARCE1, SMC1A, SMC3, SMCHD1, SMG9, SMPD1, SMS, SNAP25, SNAP29, SNIP1, SNRPN, SNX14, SNX27, SON, SOS1, SOX10, SOX11, SOX2, SOX3, SOX5, SPART, SPAST, SPEN, SPG11, SPOP, SPR, SPTAN1, SPTBN4, SQSTM1, SRCAP, SRD5A3, SRPX2, SRSF11, SSR4, ST3GAL3, ST3GAL5, ST7, ST8SIA2, STAG1, STAG2, STAMBP, STARD9, STIL, STRA6, STRADA, STT3A, STT3B, STX11, STX1B, STXBP1, STXBP2, STYXL1, SUCLA2, SUCLG1, SUMF1, SUOX, SURF1, SYN1, SYNGAP1, SYNJ1, SYP, SYT1, SYT14, SYT2, SZT2, TAC3, TACO1, TAF1, TANC2, TANGO2, TAOK1, TAOK2, TAT, TBC1D20, TBC1D23, TBC1D24, TBCD, TBCE, TBCK, TBL1XR1, TBR1, TBX1, TBX18, TBX19, TCF20, TCF4, TCTN1, TCTN2, TCTN3, TDP2, TECPR2, TECR, TELO2, TFAP2A, TGDS, TGIF1, TH, THOC2, TIMM50, TIMM8A, TK2, TKT, TLK2, TMEM138, TMEM165, TMEM216, TMEM231, TMEM237, TMEM240, TMEM67, TMEM70, TMEM94, TMLHE, TMTC3, TMX2, TNFRSF11A, TNPO2, TNRC6B, TOE1, TPK1, TPP1, TRAF7, TRAK1, TRAPPC11, TRAPPC6B, TRAPPC9, TREM2, TREX1, TRIM8, TRIO, TRIP12, TRIT1, TRMT1, TRMT10A, TRNT1, TRPM3, TRPM6, TRPS1, TRRAP, TSC1, TSC2, TSEN15, TSEN2, TSEN34, TSEN54, TSFM, TSHZ3, TSPAN7, TTC19, TTC5, TUBA1A, TUBA8, TUBB, TUBB2A, TUBB2B, TUBB3, TUBB4A, TUBG1, TUBGCP4, TUBGCP6, TUSC3, TWIST1, TWNK, TYMP, TYROBP, UBA5, UBE2A, UBE3A, UBN2, UBR5, UBR7, UBTF, UGDH, UGP2, UMPS, UNC13D, UNC80, UPB1, UPF3B, UQCC2, UQCC3, UQCRB, UQCRC2, UQCRQ, USP15, USP7, USP9X, VAMP2, VARS1, VCP, VDR, VLDLR, VMA22, VPS11, VPS13A, VPS13B, VPS4A, VPS53, VRK1, WAC, WARS2, WASF1, WASHC4, WDR19, WDR26, WDR4, WDR45, WDR45B, WDR62, WDR73, WDR81, WFS1, WWOX, XPA, XPNPEP3, YAP1, YWHAE, YWHAG, YY1, ZBTB18, ZBTB20, ZC3H14, ZC4H2, ZDHHC15, ZDHHC9, ZEB2, ZFYVE26, ZIC2, ZMYND11, ZNF335, ZNF41, ZNF423, ZNF526, ZNF592, ZNF674, ZNF711, ZNF81, ZNHIT3, ZSWIM6
Column: 41467_2025_65346_MOESM8_ESM.xlsx-All_Epilepsy_PG-AAAS

Genes (391): ABAT, ABCD1, ABHD16A, ACTL6B, ACY1, ADAM22, ADAR, ADGRG1, ADNP, ADPRS, ADSL, AFF3, AFG2A, AFG2B, AIMP1, AKT3, ALDH5A1, ALDH7A1, ALG1, ALG13, ALG3, ALG6, ALG8, ALG9, AMACR, AMT, ANKRD11, ANKRD17, AP1G1, AP2M1, AP3B2, ARFGEF2, ARG1, ARHGEF9, ARID1B, ARV1, ARX, ASAH1, ASNS, ASPA, ATP1A1, ATP1A2, ATP1A3, ATP6AP2, ATP6V0A2, ATP6V1A, ATP7A, ATRX, BCAS3, BCKDK, BCS1L, BOLA3, BRAF, BRAT1, BTD, C12orf57, C2orf69, CACNA1A, CACNA1B, CACNA1D, CACNA1E, CACNA1I, CACNA2D2, CACNB4, CAD, CARS2, CASK, CC2D2A, CDK19, CDKL5, CERS1, CHD2, CHRNA2, CHRNA4, CHRNA7, CHRNB2, CIC, CILK1, CLCN3, CLCN4, CLN3, CLN6, CLN8, CLTC, CNKSR2, CNPY3, CNTNAP2, COG7, COL18A1, COL4A1, COL4A2, COQ2, COQ4, COQ9, CPA6, CPLX1, CSNK2B, CSTB, CTSD, CTSF, CUL4B, CUX2, CYFIP2, D2HGDH, DCX, DDX3X, DEAF1, DEGS1, DENND5A, DEPDC5, DHCR7, DHDDS, DHPS, DIAPH1, DMXL2, DNAJC5, DNM1, DNM1L, DOCK7, DPAGT1, DPM1, DPYD, DYNC1H1, DYRK1A, EARS2, EEF1A2, EHMT1, EIF2B1, EIF2B2, EIF2B3, EIF2B4, EIF2B5, EIF3F, EML1, EPG5, EPM2A, ETHE1, FARS2, FASN, FDFT1, FGF12, FGF13, FKTN, FLNA, FOLR1, FOXG1, FRRS1L, FUCA1, FUT8, GABBR2, GABRA1, GABRB1, GABRB2, GABRB3, GABRD, GABRG2, GALC, GAMT, GFAP, GFM1, GLB1, GLDC, GLRA1, GLS, GLUD1, GM2A, GNAO1, GNB1, GOSR2, GPAA1, GPHN, GRIA3, GRIA4, GRIN1, GRIN2A, GRIN2B, GRIN2D, GRN, GUF1, HACE1, HCN1, HCN2, HECW2, HEPACAM, HEXA, HEXB, HIVEP2, HNRNPU, IER3IP1, IQSEC2, IRF2BPL, ITPA, KANSL1, KAT5, KCNA1, KCNA2, KCNB1, KCNC1, KCNH1, KCNJ10, KCNJ11, KCNMA1, KCNQ2, KCNQ3, KCNQ5, KCNT1, KCNT2, KCTD3, KCTD7, KDM4B, KDM5C, KIF1A, KIF5C, KMT2E, KPNA7, KPTN, LGI1, LIAS, MACF1, MAGI2, MAP2K1, MAP2K2, MAP3K3, MBD5, MBOAT7, MDH2, MECP2, MED12, MED17, MEF2C, MFSD8, MLC1, MOCS1, MOCS2, MOGS, MORC2, MPDU1, MTHFR, MTOR, NACC1, NAGA, NALCN, NARS1, NBEA, NCDN, NCKAP1, NDE1, NDUFA1, NDUFAF5, NDUFS4, NDUFS8, NDUFV1, NECAP1, NEDD4L, NEUROD2, NEXMIF, NGLY1, NHLRC1, NOVA2, NPRL2, NPRL3, NRXN1, NSD1, NSDHL, NTRK2, NUP188, NUS1, OCLN, OPHN1, OSGEP, PACS1, PACS2, PAFAH1B1, PCDH19, PEX1, PEX10, PEX12, PEX2, PEX3, PEX6, PHACTR1, PHGDH, PIGA, PIGG, PIGN, PIGO, PIGP, PIGQ, PIGT, PIGV, PIGW, PLAA, PLCB1, PLPBP, PNKP, PNPO, POLG, POMT1, PPP2CA, PPP3CA, PPT1, PRICKLE1, PRMT7, PRRT2, PSAP, PSAT1, PSPH, PURA, QARS1, RAB39B, RBFOX1, RBFOX3, RELN, RHOBTB2, RNASEH2A, RNASEH2B, RNASEH2C, RNF13, ROGDI, RORB, RTTN, SAMHD1, SATB1, SATB2, SCAF4, SCARB2, SCN1A, SCN1B, SCN2A, SCN3A, SCN8A, SERPINI1, SETBP1, SETD1B, SLC12A5, SLC13A5, SLC19A3, SLC1A2, SLC25A12, SLC25A22, SLC2A1, SLC35A2, SLC6A1, SLC6A8, SLC9A6, SMARCA2, SMC1A, SMS, SNAP25, SPOP, SPTAN1, ST3GAL3, ST3GAL5, STRADA, STX1B, STXBP1, SUOX, SYN1, SYNGAP1, SYNJ1, SZT2, TBC1D24, TBL1XR1, TCF4, TNPO2, TPK1, TPP1, TRAPPC6B, TREX1, TRIM8, TSC1, TSC2, TTC5, TUBA1A, TUBA8, TUBB2A, TUBB2B, TUBB3, TUBG1, UBA5, UBE2A, UBE3A, UBR7, UBTF, UNC80, VPS4A, WASF1, WDR45, WWOX, YWHAG, ZEB2
Column: 41467_2025_65346_MOESM8_ESM.xlsx-Monogenic_Epilepsy_PG-AARS1

Genes (167): AARS1, ACTL6B, ADAM22, ADGRV1, ALG13, AP2M1, AP3B2, ARHGEF9, ARV1, ARX, ATP1A2, ATP1A3, ATP6V0A1, ATP6V0C, ATP6V1A, BRAT1, CACNA1A, CACNA1E, CACNA1H, CACNA2D1, CACNB4, CAD, CASR, CDK19, CDKL5, CELF2, CERS1, CHD2, CHRNA2, CHRNA4, CHRNB2, CILK1, CLCN2, CNPY3, CNTN2, CPA6, CPLX1, CSTB, CUX2, CYFIP2, DALRD3, DENND5A, DEPDC5, DMXL2, DNM1, DOCK7, EEF1A2, EFHC1, EPM2A, FBXO28, FGF12, FGF13, FRRS1L, FZR1, GABBR2, GABRA1, GABRA2, GABRA3, GABRA5, GABRB1, GABRB2, GABRB3, GABRD, GABRG2, GAD1, GAL, GLS, GNAO1, GOSR2, GOT2, GRIN1, GRIN2A, GRIN2B, GRIN2D, GUF1, HCN1, HCN2, HCN4, HID1, HNRNPU, ITPA, KCNA2, KCNB1, KCNC1, KCNC2, KCNMA1, KCNQ2, KCNQ3, KCNT1, KCNT2, KCTD7, KIF5A, LGI1, LMNB2, MARCHF6, MAST3, MDH1, MDH2, NAPB, NECAP1, NEUROD2, NHLRC1, NPRL2, NPRL3, NRROS, NSF, NTRK2, NUS1, PACS2, PARS2, PCDH19, PHACTR1, PIGB, PIGP, PIGS, PLCB1, PLPBP, PNPO, PPP3CA, PRDM8, PRICKLE1, PRRT2, RAPGEF2, RELN, RHOBTB2, RNF13, RORB, SAMD12, SCARB2, SCN1A, SCN1B, SCN2A, SCN3A, SCN8A, SEMA6B, SETD1A, SETD1B, SIK1, SLC12A5, SLC13A5, SLC1A2, SLC25A12, SLC25A22, SLC2A1, SLC35A2, SLC38A3, SLC6A1, SLC7A6OS, SMC1A, SPTAN1, ST3GAL3, ST3GAL5, STARD7, STX1B, STXBP1, SYNJ1, SZT2, TBC1D24, TNRC6A, TRAK1, UBA5, UFSP2, UGDH, UGP2, WWOX, YEATS2, YWHAG
Column: 41467_2025_65346_MOESM8_ESM.xlsx-Monogenic_Epilepsy_Zhang-ALDH7A1

Genes (1194): ABCA10, ABCA13, ABCA2, ABCA7, ABCE1, ABL2, ACAP2, ACE, ACHE, ACTB, ACTL6B, ACTN4, ACY1, ADA, ADCY3, ADCY5, ADGRL1, ADK, ADNP, ADORA2A, ADORA3, ADRB2, ADSL, ADSS2, AFF2, AGAP1, AGAP2, AGAP5, AGBL4, AGMO, AGO1, AGO2, AGO3, AGO4, AGTR2, AHDC1, AHI1, AHNAK, AKAP9, ALDH1A3, ALDH1L1, ALDH5A1, ALG6, AMPD1, AMT, ANK2, ANK3, ANKRD11, ANKRD17, ANKS1B, ANP32A, ANXA1, AP1S2, AP2M1, AP2S1, APBA2, APBB1, APH1A, AR, ARF3, ARHGAP11B, ARHGAP32, ARHGAP5, ARHGEF10, ARHGEF2, ARHGEF9, ARID1A, ARID1B, ARID2, ARNT2, ARX, ASAP2, ASB14, ASH1L, ASMT, ASPM, ASTN2, ASXL3, ATP10A, ATP1A1, ATP1A3, ATP2B1, ATP2B2, ATP6V0A2, ATRX, AUTS2, AVPR1A, AVPR1B, AZGP1, BACE1, BAIAP2L1, BAZ2B, BBS4, BCAS1, BCKDK, BCL11A, BCL11B, BCORL1, BICDL1, BICRA, BIRC6, BRAF, BRCA2, BRD4, BRINP3, BRSK2, BRWD3, BST1, BTAF1, BTRC, C12orf57, C15orf62, C4B, CA6, CACNA1A, CACNA1B, CACNA1C, CACNA1D, CACNA1E, CACNA1F, CACNA1G, CACNA1H, CACNA1I, CACNA2D1, CACNA2D3, CACNB1, CACNB2, CACNG2, CADM1, CADM2, CADPS, CADPS2, CAMK2A, CAMK2B, CAMK2D, CAMK4, CAMTA2, CAPN12, CAPRIN1, CARD11, CASK, CASKIN1, CASZ1, CAT, CBX1, CC2D1A, CCDC88C, CCDC91, CCIN, CCNG1, CCNK, CCSER1, CCT4, CD276, CD38, CD99L2, CDC42BPB, CDH10, CDH11, CDH13, CDH2, CDH22, CDH8, CDH9, CDK13, CDK16, CDK19, CDK5RAP2, CDK8, CDKL5, CDON, CECR2, CELF2, CELF4, CELF6, CEP135, CEP290, CEP41, CERT1, CGNL1, CHAMP1, CHD1, CHD2, CHD3, CHD7, CHD8, CHD9, CHKB, CHM, CHMP1A, CHRM3, CHRNA7, CHRNB3, CHST2, CIB2, CIC, CLASP1, CLCN4, CLIP2, CLN8, CLTCL1, CMIP, CMPK2, CNGB3, CNKSR2, CNOT1, CNOT3, CNR1, CNTN3, CNTN4, CNTN5, CNTN6, CNTNAP2, CNTNAP3, CNTNAP4, CNTNAP5, COL28A1, CORO1A, CPEB4, CPSF7, CPT2, CPZ, CREBBP, CSDE1, CSMD1, CSMD2, CSMD3, CSNK1E, CSNK1G1, CSNK2A1, CSNK2B, CTCF, CTNNA2, CTNNA3, CTNNB1, CTNND1, CTNND2, CTR9, CTTNBP2, CUL3, CUL4B, CUL7, CUX1, CUX2, CX3CR1, CYFIP1, CYLC2, CYP11B1, CYP27A1, DAGLA, DAPP1, DCC, DDC, DDHD2, DDX23, DDX3X, DDX53, DEAF1, DENR, DEPDC5, DGKI, DHCR7, DHX30, DHX9, DIP2A, DIP2C, DIPK2A, DISC1, DIXDC1, DLG1, DLG2, DLG4, DLGAP1, DLGAP2, DLGAP3, DLL1, DLX2, DLX3, DLX6, DMD, DMPK, DMWD, DMXL2, DNAH10, DNAH17, DNAH3, DNER, DNM1, DNMT3A, DOCK1, DOCK4, DOCK8, DOLK, DPP10, DPP3, DPP4, DPP6, DPYD, DPYSL2, DPYSL3, DRD1, DRD2, DRD3, DSCAM, DST, DUSP15, DVL3, DYDC1, DYDC2, DYNC1H1, DYRK1A, EBF3, ECPAS, EEF1A2, EFR3A, EGR3, EHMT1, EIF3F, EIF3G, EIF4E, EIF4G1, EIF5A, ELAVL2, ELAVL3, ELOVL2, ELP2, ELP4, EMSY, EN2, ENPP1, EP300, EP400, EPC2, EPHA1, EPHB1, EPHB2, EPPK1, ERBIN, ERG, ERMN, ESR2, ESRRB, ETFB, EXOC3, EXOC5, EXOC6, EXOC6B, EXT1, FABP4, FABP5, FAM47A, FAN1, FAT1, FBN1, FBRSL1, FBXL13, FBXO11, FBXO33, FBXO40, FCRL6, FEZF2, FGA, FGF13, FGF14, FGFR1, FHIT, FLNA, FMR1, FOXG1, FOXP1, FOXP2, FRG1, FRK, FRMD5, FRMPD4, FRYL, FXN, G3BP2, GABBR2, GABRA3, GABRA4, GABRB2, GABRB3, GABRG2, GABRG3, GALNT10, GALNT13, GALNT14, GALNT2, GALNT8, GAS2, GATM, GBE1, GDA, GFAP, GGNBP2, GIGYF1, GIGYF2, GLI3, GLIS1, GLO1, GLRA2, GNAI1, GNAS, GNB1L, GNB2, GPC4, GPC5, GPC6, GPD2, GPHN, GPR37, GPR85, GPX1, GRB10, GRIA1, GRIA2, GRIA3, GRID1, GRID2, GRID2IP, GRIK2, GRIK3, GRIK4, GRIK5, GRIN1, GRIN2A, GRIN2B, GRIP1, GRK4, GRM5, GRM7, GSTM1, GTF2I, GUCY1A2, H1-4, H2BC11, H3-3B, H4C11, H4C3, H4C5, HACE1, HCFC1, HCN1, HDAC4, HDAC8, HDLBP, HECTD4, HECW2, HEPACAM, HERC1, HERC2, HIVEP2, HIVEP3, HLA-A, HLA-B, HLA-DPB1, HLA-DRB1, HLA-G, HMGN1, HNRNPD, HNRNPF, HNRNPH2, HNRNPK, HNRNPR, HNRNPU, HNRNPUL2, HOMER1, HOXA1, HRAS, HS3ST5, HSD11B1, HTR1B, HTR3A, HTR3C, HUWE1, HYDIN, ICA1, IGF1, IKZF1, IL1R2, IL1RAPL1, IL1RAPL2, ILF2, IMMP2L, INPP1, INTS1, INTS6, IQGAP3, IQSEC2, IRF2BPL, IRX5, ITGA8, ITGB3, ITPR1, ITSN1, JARID2, JMJD1C, KANK1, KANSL1, KAT2B, KAT6A, KAT6B, KATNAL1, KATNAL2, KCNA2, KCNA3, KCNB1, KCNC1, KCNC2, KCND2, KCND3, KCNH1, KCNH5, KCNJ10, KCNJ15, KCNK7, KCNMA1, KCNN2, KCNQ2, KCNQ3, KCNS3, KCTD13, KDM1B, KDM2A, KDM2B, KDM3A, KDM3B, KDM4B, KDM4C, KDM5A, KDM5B, KDM5C, KDM6A, KDM6B, KHDRBS2, KIAA0232, KIAA1586, KIF13B, KIF14, KIF1A, KIF5C, KIRREL3, KIZ, KLF16, KLF7, KLHL20, KMT2A, KMT2B, KMT2C, KMT2E, KMT5B, KNG1, KPTN, KRR1, KRT26, LAMA1, LAMB1, LAS1L, LDB1, LDLR, LEMD3, LEO1, LEP, LHX2, LILRB2, LIN7B, LMTK3, LMX1B, LNPK, LRBA, LRFN2, LRFN5, LRP1, LRP2, LRRC1, LRRC4, LRRC4C, LZTR1, LZTS2, MACF1, MACROD2, MAGEC3, MAGEL2, MAOA, MAOB, MAP1A, MAP1B, MAP4K1, MAP4K4, MAPK3, MAPK8IP1, MAPT, MARK1, MARK2, MAST3, MBD1, MBD3, MBD4, MBD5, MBD6, MBOAT7, MCM4, MCM6, MCPH1, MDGA2, MECP2, MED12L, MED13, MED13L, MED23, MEF2C, MEGF10, MEGF11, MEIS2, MEMO1, MET, METTL26, MFRP, MIB1, MINK1, MKX, MLANA, MNT, MRTFB, MSANTD2, MSL2, MSL3, MSR1, MSRA, MSX2, MTF1, MTHFR, MTOR, MTSS2, MUC12, MUC4, MYCBP2, MYH10, MYH4, MYH9, MYLK, MYO16, MYO1E, MYO5A, MYO5C, MYO9B, MYOCD, MYT1L, NAA10, NAA15, NAALADL2, NACC1, NASP, NAV2, NAV3, NBEA, NCAPH2, NCKAP1, NCKAP5, NCOA1, NCOR1, NDUFA5, NEDD4, NEGR1, NEO1, NEXMIF, NF1, NFE2L3, NFIA, NFIB, NFIX, NINL, NIPA1, NIPA2, NIPBL, NKX2-2, NLGN1, NLGN2, NLGN3, NLGN4X, NLGN4Y, NOTCH1, NOVA2, NPAS2, NPFFR2, NPTN, NR1D1, NR2F1, NR3C2, NR4A2, NRCAM, NRP2, NRXN1, NRXN2, NRXN3, NSD1, NSD2, NSMCE3, NTNG1, NTNG2, NTRK1, NTRK2, NTRK3, NUAK1, NUDCD2, NUP133, NUP155, NXF1, NXPH1, OCRL, OFD1, OPHN1, OR1C1, OR2M4, OR2T10, OR52M1, OTUD7A, OTX1, OXT, OXTR, P2RX5, P4HA2, PABPC1, PACS1, PACS2, PAFAH1B2, PAH, PAK1, PAK2, PAPOLG, PARD3B, PATJ, PAX5, PAX6, PBX1, PC, PCCA, PCCB, PCDH10, PCDH11X, PCDH15, PCDH19, PCDH9, PCDHA1, PCDHA10, PCDHA11, PCDHA12, PCDHA13, PCDHA2, PCDHA3, PCDHA4, PCDHA5, PCDHA6, PCDHA7, PCDHA8, PCDHA9, PCDHAC1, PCDHAC2, PCLO, PCM1, PDCD1, PDE1C, PDE3B, PDHA1, PDK2, PDZD8, PEBP4, PER1, PER2, PEX7, PHB1, PHF12, PHF14, PHF2, PHF21A, PHF3, PHF7, PHF8, PHIP, PHLPP1, PHRF1, PIK3CA, PIK3CG, PIK3R2, PITX1, PJA1, PLAA, PLAUR, PLCB1, PLCD4, PLEKHA8, PLN, PLPPR4, PLXNA3, PLXNA4, PLXNB1, PNPLA7, POGZ, POLA2, POLR2A, POLR3A, POMGNT1, POMT1, PON1, POT1, POU3F3, PPFIA1, PPFIA3, PPM1D, PPP1R1B, PPP1R9B, PPP2CA, PPP2R1B, PPP2R5D, PPP3CA, PPP5C, PREX1, PRICKLE1, PRICKLE2, PRKAR1B, PRKCA, PRKCB, PRKD1, PRKD2, PRKDC, PRKN, PRODH, PRPF19, PRPF39, PRPF8, PRR12, PRR14L, PRUNE2, PSD3, PSMC5, PSMD11, PSMD12, PSMD6, PTBP2, PTCHD1, PTDSS1, PTEN, PTGS2, PTK7, PTPN11, PTPN4, PTPRB, PTPRC, PTPRD, PTPRT, PXDN, PYHIN1, QRICH1, RAB11FIP4, RAB11FIP5, RAB2A, RAB39B, RAB43, RAC1, RAD21, RAD21L1, RAI1, RALA, RALGAPB, RANBP17, RAP1A, RAPGEF4, RASSF5, RBBP5, RBFOX1, RBM27, REEP3, RELN, RERE, RFX3, RFX4, RFX7, RGS7, RHEB, RHOXF1, RIMS1, RIMS2, RIMS3, RIT2, RLIM, RNF135, RNF25, RNF38, ROBO2, RORA, RORB, RPH3A, RPL10, RPS6KA2, RPS6KA3, RSRC1, RUNX1T1, SACS, SAE1, SAMD11, SASH1, SATB1, SATB2, SBF1, SCAF1, SCAF4, SCFD2, SCGN, SCN1A, SCN2A, SCN3A, SCN4A, SCN8A, SCN9A, SCP2, SDC2, SEMA5A, SENP1, SENP6, SERPINE1, SET, SETBP1, SETD1A, SETD1B, SETD2, SETD5, SETDB1, SETDB2, SEZ6L2, SF3B1, SGSH, SGSM3, SH3RF1, SH3RF3, SHANK1, SHANK2, SHANK3, SHOX, SIK1, SIN3A, SIN3B, SKI, SLC12A5, SLC1A1, SLC1A2, SLC22A15, SLC22A9, SLC23A1, SLC24A2, SLC25A12, SLC25A27, SLC25A39, SLC27A4, SLC29A4, SLC35B1, SLC35G1, SLC38A10, SLC45A1, SLC4A10, SLC6A1, SLC6A3, SLC6A4, SLC6A8, SLC7A3, SLC7A5, SLC7A7, SLC9A1, SLC9A6, SLC9A9, SLCO1B3, SLFN5, SLITRK2, SLITRK5, SMAD4, SMAP2, SMARCA2, SMARCA4, SMARCC2, SMC1A, SMC3, SMG6, SMURF1, SNAP25, SNCAIP, SND1, SNTG2, SNX14, SNX5, SOD1, SON, SORCS3, SOS2, SOX5, SOX6, SPARCL1, SPAST, SPEN, SPP2, SPRY2, SPTBN1, SRCAP, SRGAP3, SRPRA, SRRM2, SRSF1, SRSF11, SSR4, SSRP1, ST7, ST8SIA2, STAG1, STK39, STX1A, STXBP1, STXBP5, STYK1, SUPT16H, SYAP1, SYBU, SYCE1, SYN1, SYN2, SYNCRIP, SYNE1, SYNGAP1, SYNJ1, SYP, SYT1, SYT17, TAF1, TAF1C, TAF4, TAF6, TANC2, TAOK1, TAOK2, TBC1D23, TBC1D31, TBC1D5, TBCEL, TBCK, TBL1X, TBL1XR1, TBR1, TBX1, TBX22, TCEAL1, TCF20, TCF4, TCF7L2, TDO2, TECTA, TEK, TERB2, TERF2, TET2, TET3, TFB2M, TFE3, TGM1, THBS1, THRA, TLE3, TLK2, TM4SF19, TM4SF20, TM9SF4, TMEM134, TMEM39B, TMLHE, TNPO3, TNRC6B, TNRC6C, TNS2, TOP2B, TOP3B, TPO, TRAF7, TRAPPC2L, TRAPPC6B, TRAPPC9, TRIM23, TRIM32, TRIM33, TRIM8, TRIO, TRIP12, TRPC4, TRPC5, TRPC6, TRPM1, TRPM3, TRPM6, TRPM7, TRRAP, TSC1, TSC2, TSHZ1, TSHZ3, TSLIG3C, TSPAN17, TSPAN4, TSPAN7, TSPOAP1, TSPYL2, TTI2, TTN, TUBGCP5, U2AF2, UBAP2L, UBE2H, UBE3A, UBE3C, UBN2, UBR1, UBR3, UBR5, UIMC1, UNC13A, UNC5D, UNC79, UNC80, UPF2, UPF3B, USH2A, USP15, USP27X, USP30, USP45, USP7, USP9X, USP9Y, VAMP2, VASH1, VCP, VDR, VEZF1, VIL1, VPS13B, VPS54, VSIG4, VWA7, WAC, WASF1, WDFY3, WDFY4, WDR26, WDR37, WDR5, WNK3, WNT1, WWOX, WWP1, XPC, XPO1, XRCC6, YEATS2, YTHDC2, YWHAE, YWHAG, YWHAZ, YY1, ZBTB16, ZBTB18, ZBTB20, ZBTB21, ZBTB47, ZBTB7A, ZC3H11A, ZC3H4, ZFHX3, ZFX, ZFYVE26, ZMIZ1, ZMYM2, ZMYM3, ZMYND11, ZMYND8, ZNF18, ZNF292, ZNF385B, ZNF462, ZNF517, ZNF548, ZNF559, ZNF626, ZNF711, ZNF713, ZNF774, ZNF804A, ZNF827, ZSWIM6, ZWILCH
Column: 41467_2025_65346_MOESM8_ESM.xlsx-Autism-ABAT

Paper: PMC12789462 (part 1 of 2)
